Paper: PMC7066311
Gene lists read by software from the paper's tables and supplementary files (Rummagene). Names were converted to human gene symbols, whatever the organism studied; row order is not kept.

Column: 13346_2019_Article_692.nxml--Gene
Caption: in scenarios where some delivery is more advantageous than no delivery at all (Table **5**)  Potential non-specific protein biomarkersAQP4KCNJ10BSGCD44CLRN1FGFR3NTRK1CACNA1CCACNB1OTOASLC26A4SYPCACNA1H CACNA1GCACNA1ITRPV4HPNVANGL2SLC39A8SLC39A14
Genes (15): AQP4, BSG, CD44, CLRN1, FGFR3, HPN, KCNJ10, NTRK1, OTOA, SLC26A4, SLC39A14, SLC39A8, SYP, TRPV4, VANGL2
